Gene lists read by software from the paper's tables and supplementary files (Rummagene). Names were converted to human gene symbols, whatever the organism studied; row order is not kept.

Genes (149): ASCL1, CTCF, EGR1, EGR2, ELF3, ESRRA, ETV4, FLI1, FOXG1, FOXP1, IRF3, KLF11, KLF15, KLF3, KLF5, KLF6, MAZ, MEF2A, NHLH2, NR1H4, NR2F1, OSR2, PATZ1, PAX5, PPARD, PRDM6, PRDM9, PTF1A, RARA, RARG, REST, RFX3, RREB1, RXRA, SOX2, SOX21, SOX4, SP1, SP2, SP3, SP4, SREBF2, STAT1, TBX3, TFAP2A, TFAP2C, THRB, VEZF1, WT1, YY1, ZBTB17, ZBTB26, ZFP1, ZFP82, ZIM2, ZKSCAN1, ZNF121, ZNF132, ZNF134, ZNF136, ZNF140, ZNF146, ZNF16, ZNF17, ZNF180, ZNF181, ZNF182, ZNF189, ZNF212, ZNF224, ZNF225, ZNF235, ZNF24, ZNF250, ZNF260, ZNF263, ZNF264, ZNF267, ZNF274, ZNF281, ZNF283, ZNF285, ZNF287, ZNF3, ZNF300, ZNF304, ZNF311, ZNF320, ZNF322, ZNF329, ZNF331, ZNF33A, ZNF341, ZNF35, ZNF354A, ZNF382, ZNF383, ZNF384, ZNF398, ZNF419, ZNF432, ZNF433, ZNF436, ZNF443, ZNF444, ZNF449, ZNF467, ZNF468, ZNF484, ZNF487, ZNF492, ZNF496, ZNF513, ZNF519, ZNF529, ZNF548, ZNF549, ZNF563, ZNF565, ZNF566, ZNF567, ZNF571, ZNF580, ZNF582, ZNF586, ZNF626, ZNF680, ZNF682, ZNF71, ZNF76, ZNF765, ZNF768, ZNF770, ZNF774, ZNF780A, ZNF785, ZNF787, ZNF792, ZNF8, ZNF823, ZNF84, ZNF875, ZNF879, ZNF880, ZNF93, ZNF98, ZSCAN16, ZSCAN30, ZSCAN5A
Column: elife-63713-supp1.xlsx-supplementary_file_1a-Unnamed_67; elife-63713-supp1.xlsx-supplementary_file_1b-Unnamed_67; elife-63713-supp1.xlsx-supplementary_file_1c-Unnamed_67
Caption: that likely emerged and reached fixation or near fixation along the modern human lineage (**Supplementary file 1a-c**)  Modern-derived fixed sequences and their massively parallel reporter assay (MPRA) expression data, linked genes, and chromatin annotations

Genes (157): ASCL1, CTCF, EGR1, EGR2, ELF2, ESRRA, ETV5, FLI1, FOXG1, FOXP1, IRF3, KLF1, KLF10, KLF11, KLF15, KLF3, KLF6, KLF7, KLF9, MAZ, MEF2A, NHLH2, NR1H4, NR2F1, NR5A2, OSR2, PATZ1, PAX4, PAX5, PLAG1, PRDM6, PRDM9, PTF1A, RARA, RARG, REST, RFX2, RREB1, RXRA, SOX2, SOX21, SOX4, SP1, SP2, SP3, SP4, SREBF2, STAT1, TBX3, TFAP2A, TFAP2C, THAP1, THRB, VEZF1, WT1, YY1, ZBTB17, ZBTB26, ZFP1, ZIC1, ZIM2, ZKSCAN1, ZKSCAN3, ZNF121, ZNF132, ZNF134, ZNF136, ZNF140, ZNF141, ZNF146, ZNF16, ZNF180, ZNF181, ZNF182, ZNF189, ZNF212, ZNF225, ZNF235, ZNF24, ZNF250, ZNF260, ZNF263, ZNF264, ZNF267, ZNF274, ZNF281, ZNF283, ZNF285, ZNF287, ZNF3, ZNF30, ZNF300, ZNF304, ZNF311, ZNF320, ZNF322, ZNF329, ZNF331, ZNF33A, ZNF341, ZNF35, ZNF354A, ZNF382, ZNF383, ZNF384, ZNF398, ZNF419, ZNF432, ZNF433, ZNF436, ZNF443, ZNF444, ZNF449, ZNF467, ZNF468, ZNF484, ZNF487, ZNF492, ZNF496, ZNF513, ZNF519, ZNF529, ZNF548, ZNF549, ZNF563, ZNF565, ZNF567, ZNF571, ZNF580, ZNF582, ZNF586, ZNF596, ZNF626, ZNF660, ZNF682, ZNF71, ZNF740, ZNF76, ZNF765, ZNF768, ZNF770, ZNF774, ZNF780A, ZNF785, ZNF787, ZNF792, ZNF8, ZNF823, ZNF84, ZNF875, ZNF879, ZNF880, ZNF93, ZNF98, ZSCAN16, ZSCAN30, ZSCAN5A
Column: elife-63713-supp1.xlsx-supplementary_file_1a-Unnamed_72; elife-63713-supp1.xlsx-supplementary_file_1b-Unnamed_72; elife-63713-supp1.xlsx-supplementary_file_1c-Unnamed_72

Genes (2341): A4GALT, AAMDC, AASS, ABCA10, ABCA13, ABCA8, ABCB11, ABCD1, ABCD3, ABCG8, ABHD11, ABI1, ABLIM2, ABR, ABTB2, ACACA, ACACB, ACAN, ACKR1, ACO1, ACOT9, ACSBG1, ACSL4, ACSS3, ACTL8, ACTR2, ACTR3, ACVR1, ACYP2, ADAM12, ADAM18, ADAM22, ADAM9, ADAMTS10, ADAMTS12, ADAMTS17, ADAMTS2, ADAMTS5, ADAMTSL1, ADARB1, ADCK1, ADCY5, ADCY9, ADCYAP1R1, ADD1, ADGRB1, ADGRB3, ADGRD1, ADGRD2, ADGRF1, ADGRG2, ADGRG7, ADGRL2, ADGRL3, ADNP2, ADRA2A, AFF1, AFF2, AFF3, AFTPH, AGAP1, AGAP3, AGBL4, AGO2, AGPAT3, AGPAT4, AGT, AGTR2, AHCYL2, AHR, AIDA, AIG1, AJAP1, AK3, AK4, AKAP19, AKAP6, AKAP8L, AKR1D1, ALDH1A2, ALDH8A1, ALG13, ALG14, ALK, ALKBH8, ALMS1, ALPK2, ALPK3, AMBN, AMMECR1, AMN, AMOT, AMPD3, AMY1C, AMY2B, ANAPC2, ANK1, ANK2, ANKFN1, ANKIB1, ANKLE2, ANKRD11, ANKRD13C, ANKRD17, ANKRD30A, ANKRD55, ANKRD6, ANKRD7, ANKS1B, ANKS6, ANO10, ANO2, ANO3, ANO5, ANPEP, ANXA2, ANXA7, AP2A1, AP3S2, APBA1, APBA2, APBB1, APC, APIP, APOBR, APOLD1, APOO, APP, APTX, AQP5, AR, ARB2A, ARFGEF2, ARHGAP10, ARHGAP12, ARHGAP18, ARHGAP20, ARHGAP22, ARHGAP24, ARHGAP28, ARHGAP32, ARHGAP39, ARHGAP4, ARHGAP6, ARID2, ARID5A, ARK2C, ARL13B, ARL15, ARMC12, ARMC8, ARPP21, ART3, ARX, ASAP2, ASB1, ASB7, ASB9, ASCL2, ASPH, ASPSCR1, ASS1, ASXL3, ATF7IP2, ATG10, ATG13, ATG7, ATP10A, ATP1A3, ATP2B4, ATP2C2, ATP6V0A4, ATP6V0D1, ATP8A1, ATP8A2, ATP9A, ATPSCKMT, ATRNL1, ATRX, ATXN10, ATXN7, ATXN7L1, AUTS2, B3GAT1, B3GAT2, B3GNT2, BACE2, BACH2, BAG4, BANK1, BARX2, BAZ2B, BBIP1, BBS9, BCAP31, BCAR3, BCAS3, BCAS4, BCKDHB, BCKDK, BCL11B, BCL2, BCL2L13, BCL6, BCOR, BCORL1, BCR, BEND2, BFAR, BFSP2, BGN, BICC1, BICD1, BIRC6, BLTP1, BLTP2, BMAL2, BMP2, BMP3, BMPR1A, BNC2, BNIP1, BOD1L1, BPTF, BRAF, BRD10, BRD4, BRICD5, BRINP1, BRS3, BRSK2, BRWD1, BRWD3, BSG, BTNL9, BUD23, C10orf90, C11orf86, C14orf132, C16orf82, C16orf95, C1GALT1, C1QTNF2, C1QTNF8, C1orf21, C1orf87, C20orf203, C20orf204, C3orf18, C3orf49, C3orf85, C6orf58, C8orf34, C8orf88, C9orf57, CA10, CA12, CA6, CABIN1, CACHD1, CACNA1A, CACNA1B, CACNA1C, CACNA1I, CACNA1S, CACNA2D3, CACNA2D4, CACNB4, CACNG3, CADM1, CADM2, CADPS, CADPS2, CALD1, CALML6, CALN1, CAMK1D, CAMK2A, CAMK4, CAMKK1, CAMTA1, CAP1, CAPN5, CARD11, CARD18, CARM1, CARS2, CASKIN1, CASP7, CASQ2, CASTOR1, CATSPERE, CATSPERH, CBLN2, CBX4, CCDC102B, CCDC126, CCDC149, CCDC171, CCDC187, CCDC192, CCDC194, CCDC197, CCDC22, CCDC30, CCDC50, CCDC59, CCDC68, CCDC85C, CCKAR, CCN2, CCNA1, CCNYL1, CCS, CCSER1, CCT5, CCT6B, CD151, CD1D, CD207, CD247, CD300LG, CD47, CD48, CD83, CD86, CD99, CDC16, CDC23, CDC27, CDC42BPA, CDC42EP3, CDC42EP4, CDCA7L, CDCP1, CDH11, CDH13, CDH16, CDH18, CDH4, CDH8, CDH9, CDHR3, CDK14, CDK5RAP2, CDK8, CDKAL1, CDKN3, CDNF, CDS1, CDYL, CDYL2, CEL, CELF2, CELF4, CELF5, CELSR1, CEMIP, CEMIP2, CEP128, CEP162, CEP41, CEP63, CEP85, CERKL, CES2, CFAP161, CFAP299, CFAP43, CFAP47, CFAP54, CFAP58, CFAP70, CFAP74, CFH, CFL2, CFTR, CGNL1, CHAT, CHEK2, CHID1, CHKA, CHMP4B, CHMP5, CHODL, CHRDL1, CHRM3, CHRNA6, CHRNA7, CHSY3, CHURC1-FNTB, CIAO2B, CIBAR1, CIITA, CILP2, CIMAP2, CIMIP2A, CIMIP6, CISH, CIT, CLCN4, CLCN6, CLDN10, CLDN14, CLDN3, CLEC14A, CLEC16A, CLIC5, CLIC6, CLIP2, CLMB, CLPTM1, CLSTN2, CLUL1, CLXN, CMAS, CMBL, CMIP, CMPK2, CMTM7, CNBD1, CNDP1, CNGA2, CNN3, CNOT10, CNOT3, CNR2, CNST, CNTLN, CNTN3, CNTN4, CNTN5, CNTNAP2, CNTNAP5, COG2, COG5, COL17A1, COL18A1, COL19A1, COL22A1, COL25A1, COL26A1, COL28A1, COL4A2, COL5A1, COL6A1, COL6A6, COL8A2, COMMD10, COMMD6, COQ10B, CORO2B, COX18, CPA6, CPEB3, CPED1, CPO, CPPED1, CPVL, CR2, CRACD, CRAT, CREB3L1, CREB5, CRIM1, CRPPA, CRTAC1, CRTC1, CRYBG3, CRYZL2P-SEC16B, CSMD1, CSMD3, CSN2, CSNK1E, CSNK2A2IP, CST7, CSTB, CTAGE1, CTIF, CTNNA2, CTNNA3, CTNNBL1, CTNND2, CTPS1, CTPS2, CUEDC1, CUX1, CUX2, CWC22, CWC27, CXCL3, CXCL8, CXCR2, CXCR3, CXXC4, CYLC1, CYP26B1, CYP3A5, CYRIA, CYRIB, CYYR1, DACH2, DACT2, DAZAP1, DBH, DCAF12L2, DCAF5, DCAF8L1, DCAF8L2, DCBLD2, DCC, DCLK1, DCT, DCTN4, DCUN1D2, DCX, DDO, DDX10, DDX24, DDX25, DDX42, DDX46, DDX60L, DEDD2, DEFB134, DENND1A, DENND2B, DENND2D, DENND3, DENND5B, DFFA, DGKG, DGKK, DGUOK, DHFR2, DHRS1, DHRS2, DHRS7B, DHX29, DHX30, DHX8, DIAPH3, DIO3, DIP2C, DISC1, DLC1, DLEC1, DLG2, DLGAP1, DLGAP2, DLGAP4, DLL4, DMAC1, DMD, DMRT1, DMRT2, DMRTA1, DMRTA2, DMTN, DMWD, DNAAF1, DNAH11, DNAH12, DNAI2, DNAJC1, DNAJC15, DNAJC5, DNAJC5B, DNASE1L3, DNHD1, DNM3, DNTTIP2, DOCK11, DOCK2, DOCK3, DOCK4, DOCK8, DOCK9, DOK5, DOK6, DOT1L, DPF2, DPP10, DPP6, DPYD, DPYSL2, DPYSL5, DRC11L, DRC8, DRD1, DSCAM, DSP, DTNA, DTNB, DTWD1, DTX4, DUSP29, DUT, DVL2, DYNC1I1, DYNC2LI1, DYRK1A, DYSF, DZIP1L, EBF1, EBF2, ECD, ECRG4, EDA, EDA2R, EEFSEC, EEIG2, EFCAB3, EFCC1, EFNA5, EGFL6, EGFR, EHBP1, EHF, EIF2S2, EIF3H, ELAPOR1, ELAPOR2, ELAVL2, ELAVL4, ELF4, ELK3, ELN, ELP4, EMC8, EML1, EML4, EML6, EMP1, ENOX1, ENOX2, ENPP1, ENTHD1, ENTREP2, EPB41, EPB41L1, EPB41L3, EPG5, EPHA4, EPHA5, EPHA6, EPHB2, EPS15L1, EPSTI1, ERBB4, ERBIN, ERC1, ERC2, ERCC3, ERCC6, ERCC8, ERG, ERI1, ERICH1, ERICH6B, ERMP1, ERO1B, ERRFI1, ESS2, ESYT2, ESYT3, ETNPPL, ETS1, ETV3, ETV3L, ETV5, ETV6, ETV7, EWSR1, EXD3, EXO1, EXOC4, EXOC6B, EXT1, EXTL1, EYA1, EYA2, EYS, F11, F5, F8, FAAP100, FADS3, FAF2, FAHD2A, FAIM, FAIM2, FAM110B, FAM117A, FAM124B, FAM131A, FAM131B, FAM135B, FAM149A, FAM171A1, FAM171B, FAM216B, FAM3D, FAM81A, FAM9B, FANCC, FANK1, FARS2, FAT1, FAT2, FAT4, FBLN1, FBLN2, FBLN5, FBN2, FBXL19, FBXO46, FBXW2, FBXW8, FCHO2, FCHSD2, FCRL3, FCSK, FECH, FER, FER1L5, FGF12, FGF13, FGF14, FGF16, FGF21, FGF3, FGF8, FGF9, FGFR2, FGGY, FGL1, FHIP1A, FHIP1B, FHIT, FHL3, FHOD3, FIBCD1, FKBP6, FLACC1, FLI1, FLNB, FLT4, FMN2, FMNL2, FMO1, FMR1, FN1, FNBP1L, FNBP4, FNDC3B, FNDC8, FOCAD, FOXI3, FOXJ2, FOXJ3, FOXK1, FOXN4, FOXP1, FOXP2, FOXQ1, FRAS1, FREM1, FRK, FRMD1, FRMD4A, FRMD7, FRMD8, FRMPD3, FRMPD4, FRRS1L, FRY, FRYL, FSTL5, FTO, FUBP1, FUNDC2, FZD5, G3BP2, GAB1, GAB3, GABPA, GABRA2, GABRA3, GABRB1, GABRB3, GABRG2, GABRG3, GABRR2, GALM, GALNT1, GALNT16, GALNT17, GALNT18, GALNT2, GALNT8, GALNTL5, GALNTL6, GAP43, GAS2, GATA4, GATB, GATD3, GBA3, GBF1, GC, GCNA, GCNT2, GCNT3, GCSAML, GDA, GDAP1, GDF6, GDI1, GDPD3, GDPD5, GFOD2, GFRA1, GGT7, GHDC, GHRHR, GINM1, GIPC2, GJA3, GK2, GK5, GLDC, GLG1, GLIS1, GLIS3, GLRA2, GLUD2, GLYATL3, GMDS, GMIP, GNAS, GNG7, GOLGA4, GORASP2, GPC3, GPC5, GPC6, GPIHBP1, GPM6A, GPNMB, GPR101, GPR132, GPR137B, GPR142, GPR26, GPR35, GPR39, GPR55, GPR6, GPR63, GPRC5B, GPRC5C, GPRIN3, GPT, GPT2, GRAMD1B, GREB1L, GREM2, GRIA4, GRID2, GRIK1, GRIK2, GRIK4, GRIK5, GRIN1, GRIN2A, GRIN2B, GRK6, GRM2, GRM3, GRM7, GRM8, GRTP1, GRXCR2, GSE1, GSG1L, GSG1L2, GSR, GSTO2, GTF2A1, GTF2E2, GTF2IRD1, GTF3C5, GTSE1, GUCA1C, GUCY1A1, GUCY2F, H6PD, HCK, HCRTR2, HDAC6, HDAC9, HDDC2, HDGF, HDGFL2, HDX, HECTD2, HECTD4, HECW1, HECW2, HEG1, HELT, HEMK1, HEPACAM2, HEPHL1, HERC5, HERPUD2, HES1, HGS, HHAT, HIF3A, HIPK1, HIVEP2, HLF, HMBS, HMCN1, HMCN2, HMGA2, HNMT, HNRNPLL, HNRNPUL1, HOOK2, HORMAD2, HOXA1, HPCAL1, HPSE2, HRH1, HRH2, HS1BP3, HS6ST1, HS6ST2, HS6ST3, HSBP1, HSD17B4, HSD17B6, HSD3B7, HSPB3, HSPD1, HTATSF1, HTR2C, HTR7, HTT, ICAM2, IDH2, IDH3G, IER5L, IFI44, IFI44L, IFT56, IFT74, IGF1R, IGF2BP2, IGSF1, IGSF9B, IKZF5, IL13RA2, IL17RC, IL1RAPL1, IL1RAPL2, IL1RN, IL2RB, IL31RA, IL34, IL6, IMMP2L, INA, INHBA, INO80, INPP4B, INSC, INSYN1, INTS6, INTS9, IP6K1, IQCF6, IQCK, IQCM, IQCN, IQGAP2, IQSEC1, IQUB, ISCA1, ISG20, ISX, ITCH, ITFG1, ITGA4, ITGA8, ITGB2, ITGB3BP, ITGB4, ITGBL1, ITIH5, ITSN2, IYD, IZUMO3, IZUMO4, JADE2, JADE3, JAK1, JAM2, JARID2, JAZF1, JPH1, JPH2, JPH3, JRK, KANK1, KANK4, KANSL1, KANSL3, KAT2A, KAT6A, KAT6B, KAT7, KAT8, KAZN, KCNC1, KCNC3, KCNC4, KCND2, KCNE5, KCNH6, KCNIP1, KCNIP3, KCNIP4, KCNJ15, KCNJ16, KCNJ3, KCNK9, KCNN2, KCNN3, KCNQ1, KCNS3, KCNT1, KCNT2, KCP, KDM2B, KDM4B, KDM4C, KDM4D, KDM6A, KDM7A, KDM8, KHSRP, KIAA1143, KIAA1217, KIAA1328, KIAA1549L, KIAA1958, KIF15, KIF18A, KIF26B, KIF3C, KIF4A, KIF6, KIF9, KIT, KLC3, KLF14, KLF5, KLF8, KLF9, KLHDC7A, KLHL1, KLHL18, KLHL29, KLHL36, KLHL4, KMT2C, KPNA4, KPRP, KRABD3, KREMEN1, KRIT1, KRT33A, KRT33B, KRT34, KRTAP11-1, KRTAP15-1, KRTAP9-3, KRTAP9-6, L3MBTL4, LAG3, LAMA2, LAMA4, LAMB4, LAMP2, LAMP3, LANCL2, LARGE1, LARP4B, LAS1L, LASP1, LBX2, LCE2A, LCP2, LDB3, LDLRAD3, LDLRAD4, LGALS12, LGMN, LHFPL2, LHFPL4, LHFPL6, LHPP, LIMCH1, LIMD1, LIMS2, LINGO1, LIPK, LMAN2, LMNB2, LMO1, LMO2, LMX1A, LONRF3, LOXL4, LPIN2, LPP, LRCH3, LRMDA, LRP10, LRP1B, LRP2, LRP6, LRPPRC, LRRC15, LRRC27, LRRC28, LRRC3B, LRRC7, LRRIQ3, LRRTM4, LSAMP, LSG1, LSM10, LSM12, LSM4, LTO1, LUZP2, LUZP4, LYN, LYPD6, LYPLA1, LYZL1, LYZL6, MAGEA4, MAGEB10, MAGEB3, MAGEC3, MAGED1, MAGEF1, MAGI1, MAGI2, MAGT1, MAL, MAL2, MALRD1, MAML3, MAN2B1, MANBA, MANF, MAP2, MAP2K2, MAP3K19, MAP3K4, MAP3K7, MAP3K7CL, MAP4, MAP4K2, MAPK10, MAPKAPK3, MAPRE2, MARCHF4, MARCHF6, MARCKS, MARK1, MAST4, MAU2, MB, MBD5, MBP, MBTD1, MC5R, MCC, MCF2, MCF2L, MCHR2, MCM4, MCM6, MCOLN2, MCPH1, MCTP1, MCTP2, MCUR1, MDGA1, MEAK7, MED12L, MED13, MED13L, MED16, MED28, MED4, MEF2C, MEFV, MEGF11, MEI4, MEIS2, MEPE, MET, METRNL, METTL15, MFRP, MGA, MGAM2, MGLL, MICALL2, MID1, MIDN, MIEF2, MIGA1, MINDY3, MIPEP, MITF, MKLN1, MKX, MLLT1, MLLT10, MLLT3, MLST8, MLXIP, MME, MMRN1, MMUT, MORC4, MOSPD1, MPHOSPH9, MPP1, MPPED1, MPRIP, MPZL3, MRAP, MRAP2, MRC2, MROH1, MRPL1, MRPL13, MRPL16, MRPL46, MRPL50, MRPS14, MRPS5, MRPS9, MRTFA, MSH3, MSI2, MSN, MSR1, MSRA, MTA1, MTCL1, MTERF3, MTF1, MTHFD2L, MTMR14, MTMR8, MTMR9, MTRF1, MTSS1, MUC2, MUC5AC, MUC5B, MX2, MYBBP1A, MYH3, MYH7B, MYL12B, MYL4, MYLK3, MYO10, MYO15B, MYO16, MYO18A, MYO9A, MYOG, MYOM1, MYOM2, MYRIP, MYT1, N4BP3, NAA11, NAALADL1, NALCN, NALF1, NAMPT, NAV2, NAV3, NAXD, NBEA, NBEAL1, NCAM1, NCAM2, NCBP3, NCKAP5, NCOA6, NDST3, NDUFA10, NDUFA3, NDUFAF6, NDUFV3, NEDD4L, NEK6, NETO1, NETO2, NEU2, NEXMIF, NEXN, NFATC1, NFATC2, NFE2L1, NFIB, NFIC, NFIX, NFKB1, NFKBIZ, NFRKB, NFX1, NGEF, NHS, NHSL2, NID2, NIN, NKAIN2, NKAIN3, NLN, NMI, NMNAT2, NOD1, NOL10, NOP10, NOS1AP, NOTCH1, NOTO, NOVA1, NPAT, NPC1, NPFFR2, NPLOC4, NPNT, NPPC, NPTX2, NPVF, NPW, NR2C2, NR2F1, NR3C1, NR3C2, NR5A1, NR6A1, NRAP, NRCAM, NRF1, NRG1, NRG3, NRSN1, NRXN1, NRXN2, NSDHL, NSUN3, NT5C1B-RDH14, NT5DC1, NT5E, NTF3, NTM, NTN1, NTNG1, NTNG2, NTPCR, NTRK2, NTRK3, NUBPL, NUFIP1, NUP155, NUP160, NUP210L, NXPE2, NXPH1, NXPH3, NXT2, NYX, OBI1, OCA2, OGT, OLA1, OLFM2, OLFM4, OOSP2, OPCML, OPHN1, OPN3, OPRL1, OR13F1, OR1D5, OR1I1, OR2A14, OR2A25, OR2K2, OR2L3, OR4A16, OR4K1, OR4K5, OR51D1, OR5I1, OR6J1, OR6T1, ORC5, OSBP2, OSBPL10, OSBPL1A, OSCAR, OTOF, OTOGL, OTOL1, OTOR, OTUD5, OTX1, P2RX1, P2RY10, P4HTM, PABIR3, PABPC1, PACS2, PACSIN1, PADI1, PADI2, PAG1, PAGE4, PAIP2B, PAK3, PAK5, PAPPA, PAPPA2, PARD3, PARD3B, PARK7, PARN, PARVA, PARVB, PASD1, PASK, PATE3, PATE4, PATJ, PAX1, PAX4, PAX5, PAXBP1, PC, PCBP3, PCCA, PCDH10, PCDH15, PCDH17, PCDH7, PCDH9, PCED1B, PCGF3, PCID2, PCLO, PCSK1N, PCSK5, PCSK6, PCYT1B, PDCD6IP, PDCL, PDE10A, PDE1C, PDE4B, PDGFB, PDIA6, PDIK1L, PDILT, PDK2, PDP1, PDS5A, PDXK, PEBP4, PEG10, PELI2, PER3, PFDN4, PFKFB1, PFKP, PGM1, PHACTR1, PHACTR3, PHETA1, PHF20L1, PHIP, PHKA1, PHKB, PHTF1, PI3, PIAS1, PID1, PIEZO2, PIGG, PIGL, PITPNB, PITPNM2, PJA1, PKD1L3, PKD2, PKD2L1, PKHD1, PKM, PKNOX2, PKP1, PKP2, PKP4, PLA2R1, PLAAT2, PLAAT4, PLAC1, PLB1, PLCB1, PLCB4, PLCD1, PLCE1, PLCG1, PLCG2, PLCH2, PLCL1, PLEC, PLEKHA6, PLEKHA7, PLEKHG5, PLEKHH2, PLPP3, PLPP6, PLPPR4, PLS1, PLVAP, PLXDC2, PLXNA4, PMAIP1, PMEPA1, PMFBP1, PMP22, PNPLA2, PNPLA7, POC1A, POFUT2, POLA1, POLQ, POLR1B, POLR2L, POMC, POMP, POU2AF1, POU2F2, POU3F4, POU6F2, PPARA, PPFIBP2, PPIL4, PPM1A, PPM1E, PPM1L, PPP1R16A, PPP1R3A, PPP1R3C, PPP2R2B, PPP2R2C, PPP2R5C, PQBP1, PRB4, PRDM10, PRDM16, PRELID3B, PRICKLE2, PRIMA1, PRKAG2, PRKAR2A, PRKCD, PRKCE, PRKCG, PRKCH, PRKCZ, PRKD1, PRKDC, PRKG1, PRKN, PRMT6, PROCA1, PROM2, PROS1, PRPF18, PRPF31, PRR16, PRR18, PRR29, PRR32, PRR5, PRSS1, PRSS56, PRUNE2, PSD2, PSD3, PSMA1, PSMB7, PSMD12, PSME4, PSTPIP2, PTAFR, PTCHD1, PTDSS1, PTEN, PTER, PTGDR, PTGER2, PTGES3, PTH2R, PTK2, PTK2B, PTN, PTP4A1, PTPN11, PTPN2, PTPN23, PTPN4, PTPRD, PTPRJ, PTPRN2, PTPRQ, PTPRS, PTPRT, PTTG1IP, PUDP, PUF60, PUM3, PYDC1, PYROXD2, QPCT, QRICH1, QTGAL, QTMAN, R3HCC1L, RAB11FIP2, RAB20, RAB22A, RAB34, RABGAP1L, RAD52, RADIL, RAI14, RALGAPA2, RALGPS2, RALY, RALYL, RAMP3, RANBP10, RANBP17, RANBP3, RAP1GAP2, RAPGEF2, RAPGEF5, RASA1, RASGEF1B, RASGEF1C, RASGRF1, RASGRF2, RASGRP2, RASSF10, RASSF2, RASSF3, RB1CC1, RBCK1, RBFOX1, RBFOX2, RBFOX3, RBM14-RBM4, RBM15, RBM26, RBM4, RBM47, RBM4B, RBMXL2, RBPJ, RCC1, RCL1, RCOR2, RDX, REC114, REG3G, RELB, REPS2, RERE, RERG, RESP18, RETREG1, REXO1, RFC2, RFLNA, RFNG, RGS16, RGS19, RGS20, RGS22, RGS6, RGS7, RGSL1, RHOBTB1, RIMS2, RIPK1, RIT2, RLIM, RNASEH2B, RNF126, RNF135, RNF146, RNF150, RNF152, RNF166, RNF17, RNF212, RNF212B, RNF215, RNF44, RNGTT, RNPC3, ROBO1, ROBO2, ROCK1, ROCK2, ROR1, ROR2, RORA, RORB, RP1, RPGRIP1, RPH3A, RPL10L, RPL14, RPL6, RPRD1A, RPRD1B, RPS6KA2, RPS6KA5, RPS6KA6, RPTOR, RRAD, RRAS2, RRP1, RSPH1, RSPO3, RSPO4, RSRC1, RSRC2, RSU1, RTKN, RTL6, RTL8B, RTN4RL1, RUNX1, RUNX1T1, RUNX2, RWDD4, RYR1, RYR2, RYR3, SAC3D1, SACK1A, SACK1E, SACK1F, SALL2, SAMD13, SAMD14, SAMD9, SAMSN1, SAP30BP, SARDH, SARM1, SARS1, SBF2, SBNO2, SCAMP4, SCAP, SCAPER, SCCPDH, SCGB2A1, SCML1, SCML2, SCN4A, SCNN1B, SCOC, SCRN1, SCUBE1, SDE2, SDF2, SDK2, SEC24D, SELENOK, SEMA4B, SEMA5A, SEMA6D, SENP5, SEPTIN6, SEPTIN9, SERPINB7, SERTAD2, SESN2, SETBP1, SETD1A, SETD5, SF1, SFRP1, SFSWAP, SFTPB, SFXN3, SFXN5, SGCE, SGCZ, SGIP1, SGK1, SGMS1, SGPP2, SH2B3, SH2D4A, SH3GL1, SH3GL2, SH3PXD2A, SH3RF2, SHANK2, SHISA6, SHLD1, SHOC2, SHOX2, SHROOM2, SHROOM3, SHROOM4, SHTN1, SIAE, SIGLEC8, SIL1, SIM1, SIPA1L1, SKIC8, SLA2, SLC12A8, SLC14A2, SLC15A1, SLC15A5, SLC16A1, SLC16A2, SLC17A5, SLC19A1, SLC1A1, SLC1A2, SLC22A12, SLC22A23, SLC23A2, SLC24A2, SLC24A5, SLC25A21, SLC26A4, SLC27A3, SLC2A10, SLC2A12, SLC2A5, SLC2A7, SLC2A9, SLC30A2, SLC30A8, SLC34A2, SLC35B4, SLC35D4, SLC35F3, SLC37A3, SLC38A12, SLC39A11, SLC39A14, SLC3A2, SLC45A4, SLC4A3, SLC4A4, SLC5A11, SLC5A12, SLC66A1, SLC6A1, SLC6A11, SLC6A17, SLC6A20, SLC6A4, SLC6A6, SLC75A1, SLC7A8, SLC8A1, SLC9A1, SLC9A6, SLC9B1, SLC9B2, SLCO1C1, SLCO3A1, SLCO5A1, SLF2, SLIT1, SLIT2, SLIT3, SLITRK3, SLX9, SMARCA2, SMARCA5, SMARCC1, SMARCD3, SMIM12, SMIM20, SMIM43, SMIM9, SMOC1, SMOC2, SMPD3, SMUG1, SMYD3, SND1, SNRK, SNRPD1, SNTA1, SNTG1, SNTG2, SNX14, SNX25, SNX29, SNX31, SNX9, SORBS2, SORCS1, SORCS2, SORCS3, SORL1, SP6, SPACA7, SPAG17, SPAM1, SPANXN4, SPATA17, SPCS3, SPIDR, SPINK5, SPMIP3, SPOCK1, SPOCK2, SPON1, SPON2, SPOP, SPRED1, SPRY3, SPTBN2, SQSTM1, SRCIN1, SRD5A2, SRGAP3, SSBP2, SSBP3, SST, SSTR1, SSU72, SSUH2, ST3GAL1, ST6GALNAC3, ST6GALNAC5, STAC, STAG1, STARD9, STAU2, STEAP1B, STIM1, STIM2, STK26, STK3, STK32B, STK35, STRA8, STRBP, STRN, STRN3, STT3B, STX1A, STX1B, STX3, STX8, STXBP6, SUB1, SUCLA2, SUGCT, SUGP1, SULF1, SULF2, SUN2, SUN5, SUPT20H, SUPT20HL2, SUPT6H, SVOPL, SWAP70, SYN2, SYN3, SYNCRIP, SYNE1, SYNJ1, SYNJ2, SYNPR, SYT10, SYT17, SYT6, SYT9, SYTL3, SYVN1, TAB2, TAC4, TACC2, TACR1, TACR3, TAF1, TAF3, TAF4, TAFA1, TAFA2, TAFA4, TAS1R2, TBC1D14, TBC1D16, TBC1D22A, TBC1D2B, TBC1D32, TBC1D4, TBC1D7, TBK1, TBL1X, TBL1XR1, TBX1, TBX18, TCEA2, TCERG1, TCF12, TCF15, TCF20, TCF3, TCF4, TDRD12, TDRP, TEAD1, TEAD4, TECRL, TEF, TEKT3, TENM1, TENM2, TENM4, TENT5D, TERF1, TERT, TEX11, TEX13C, TEX19, TEX2, TFAP2A, TFAP2D, TFCP2L1, TFDP1, TG, TGDS, TGIF1, TGM4, THADA, THAP3, THSD4, THSD7A, THSD7B, TIAM1, TIAM2, TIMM13, TIMM17A, TJP1, TJP3, TLDC2, TLK2, TLL1, TLN1, TLN2, TLX1, TLX3, TMEFF2, TMEM11, TMEM114, TMEM119, TMEM132B, TMEM132C, TMEM132D, TMEM135, TMEM164, TMEM178B, TMEM184B, TMEM192, TMEM232, TMEM270, TMEM272, TMEM44, TMEM68, TMEM71, TMIGD1, TMPRSS2, TMTC2, TMTC3, TMX4, TNFRSF10C, TNFRSF18, TNFSF11, TNFSF4, TNN, TNNI2, TNRC18, TNRC6B, TNS1, TOGARAM2, TOM1, TOP1MT, TOP6BL, TOPBP1, TOR1A, TOX, TOX3, TP53I11, TPD52, TPGS1, TPRG1, TRAF3, TRAF4, TRAF7, TRAM1L1, TRANK1, TRAPPC10, TRAPPC9, TRHDE, TRIB1, TRIL, TRIM2, TRIM37, TRIM50, TRIM63, TRIM72, TRIO, TRMT11, TRMU, TRPC6, TRPM2, TRPM5, TRPS1, TSC2, TSC22D3, TSEN2, TSHZ2, TSKS, TSLIG3B, TSPAN16, TSPAN4, TSPAN5, TSPEAR, TSSC4, TTBK2, TTC17, TTC21A, TTC28, TTC3, TTC39B, TTC39C, TTC6, TTC7B, TTLL6, TTLL7, TUNAR, TUT7, TWIST2, TXNDC15, TXNL1, TXNRD2, UBE2J2, UBE2NL, UBE2V2, UBLCP1, UCKL1, UHMK1, ULBP3, UNC13B, UNC13C, UNC5C, UNC93A, UPF1, UPF2, UPP2, UPRT, URB2, USH2A, USP13, USP19, USP20, USP22, USP26, USP33, USP34, USP54, USP9X, UTP11, UTP18, UTP3, UVRAG, VANGL1, VAPA, VAPB, VAT1L, VAV2, VAV3, VCAM1, VCL, VEPH1, VGLL1, VIPR1, VMP1, VOPP1, VPS13B, VPS50, VRK2, VTI1A, VWA3B, VWA5A, WAC, WDFY2, WDFY3, WDFY4, WDPCP, WDR12, WDR41, WDR54, WDR59, WDR72, WDR86, WFDC1, WIF1, WIPI2, WNT3, WNT5B, WNT7A, WSCD2, WWC2, WWOX, XG, XKR4, XPO1, XPO7, XRCC2, XXYLT1, XYLT1, YAP1, YIPF4, YTHDC2, YTHDF3, ZBP1, ZBTB14, ZBTB16, ZBTB20, ZBTB24, ZBTB7C, ZC3H12B, ZC3H6, ZC3H7A, ZC3H7B, ZC3HAV1, ZC3HAV1L, ZC4H2, ZCCHC8, ZDBF2, ZEB1, ZFAND2A, ZFAT, ZFHX3, ZFP64, ZFPM1, ZFPM2, ZHX2, ZHX3, ZMAT3, ZMYND11, ZMYND8, ZNF106, ZNF135, ZNF157, ZNF185, ZNF2, ZNF215, ZNF250, ZNF263, ZNF264, ZNF341, ZNF366, ZNF385D, ZNF407, ZNF423, ZNF460, ZNF469, ZNF488, ZNF514, ZNF521, ZNF536, ZNF574, ZNF608, ZNF618, ZNF638, ZNF726, ZNF75D, ZNF804A, ZNF81, ZNF831, ZNF852, ZNHIT2, ZNRF1, ZPLD1, ZSCAN25, ZSCAN30, ZSWIM6, ZSWIM8
Column: elife-63713-supp1.xlsx-supplementary_file_1h-Unnamed_4

Genes (198): ASCL1, CTCF, E2F6, EGR1, EGR2, EHF, ELF1, ELF2, ELF3, ELF4, ERG, ESRRA, ETS2, ETV4, ETV5, FLI1, FOXG1, FOXP1, IRF3, KLF1, KLF10, KLF11, KLF12, KLF14, KLF15, KLF3, KLF5, KLF6, KLF7, KLF9, MAZ, MECOM, MEF2A, NFATC1, NHLH2, NR1H4, NR2F1, NR5A2, OSR2, PATZ1, PAX4, PAX5, PAX6, PLAG1, PPARD, PRDM1, PRDM6, PRDM9, PTF1A, RARA, RARG, RBAK, REST, RFX1, RFX2, RFX3, RFX4, RREB1, RXRA, SALL4, SOX2, SOX21, SOX4, SOX7, SP1, SP2, SP3, SP4, SREBF2, STAT1, TBX3, TF, TFAP2A, TFAP2C, THAP1, THRB, VDR, VEZF1, WT1, YY1, ZBTB17, ZBTB26, ZBTB7A, ZFP1, ZFP14, ZFP82, ZIC1, ZIM2, ZKSCAN1, ZKSCAN3, ZNF100, ZNF121, ZNF132, ZNF134, ZNF136, ZNF140, ZNF141, ZNF146, ZNF16, ZNF17, ZNF180, ZNF181, ZNF182, ZNF189, ZNF212, ZNF224, ZNF225, ZNF235, ZNF24, ZNF250, ZNF260, ZNF263, ZNF264, ZNF267, ZNF274, ZNF28, ZNF281, ZNF283, ZNF285, ZNF287, ZNF3, ZNF30, ZNF300, ZNF304, ZNF311, ZNF320, ZNF322, ZNF329, ZNF331, ZNF33A, ZNF341, ZNF35, ZNF354A, ZNF382, ZNF383, ZNF384, ZNF394, ZNF398, ZNF419, ZNF429, ZNF432, ZNF433, ZNF436, ZNF443, ZNF444, ZNF449, ZNF454, ZNF467, ZNF468, ZNF484, ZNF487, ZNF492, ZNF496, ZNF513, ZNF519, ZNF529, ZNF530, ZNF543, ZNF548, ZNF549, ZNF563, ZNF565, ZNF566, ZNF567, ZNF571, ZNF580, ZNF582, ZNF586, ZNF596, ZNF626, ZNF660, ZNF662, ZNF675, ZNF680, ZNF682, ZNF71, ZNF740, ZNF76, ZNF765, ZNF768, ZNF770, ZNF774, ZNF780A, ZNF785, ZNF787, ZNF792, ZNF8, ZNF816, ZNF823, ZNF84, ZNF875, ZNF879, ZNF880, ZNF93, ZNF98, ZSCAN16, ZSCAN30, ZSCAN31
Column: elife-63713-supp3.xlsx-supplementary_file_3b-Supplementary_Table_3_FIMO_predicted_transcription_factor_binding_alterations_and_their_correlation_with_expression; elife-63713-supp3.xlsx-supplementary_file_3c-Supplementary_Table_3_Enriched_transcription_factors
Caption: expression and predicted differential binding affinity. Only significant TFs (false discovery rate [FDR] ≤0.05, **Supplementary file 3**)  Predicted transcription factor binding alterations and their correlation with expression

Paper: PMC8062137
